Paper: PMC13521899
Gene lists read by software from the paper's tables and supplementary files (Rummagene). Names were converted to human gene symbols, whatever the organism studied; row order is not kept.

Column: v1.xml-Table_3-Function; v1.xml-Table_4-Function
Genes (10): ATP5PF, F10, F11, F12, F2, F3, F5, F7, F8, F9
